Paper: PMC8760899
Gene lists read by software from the paper's tables and supplementary files (Rummagene). Names were converted to human gene symbols, whatever the organism studied; row order is not kept.

Column: vdab177_suppl_supplementary_data.xlsx-Figure2-SYMBOL
Caption: 1 and 12 were the most common events in our cohort (Supplementary Figure 3, **Supplementary Datafile 1**)  Click here for additional data file
Genes (9): PDGFRA, CDKN2A, PTEN, TERT, CDK4, ERRFI1, EGFR, TP53, CCND2

Column: vdab177_suppl_supplementary_data.xlsx-Figure5-gene
Caption: 1 and 12 were the most common events in our cohort (Supplementary Figure 3, **Supplementary Datafile 1**)  Click here for additional data file
Genes (39): FGFR2, POLE, IDH1, CDK4, FGFR3, TSC2, FGFR1, PTCH1, EGFR, ALK, POLD1, ROS1, BRCA1, PIK3CA, CDKN2C, PMS2, NRAS, PIK3R1, ATM, RNF43, MSH6, KDR, ATR, FLT1, PDGFRA, RET, FLT4, NRG1, FGFR4, MSH2, PTEN, NF1, BRCA2, PDGFRB, MET, KIT, MTOR, BRAF, FLT3

Column: vdab177_suppl_supplementary_data.xlsx-Supplementary_Figure_5-SYMBOL
Caption: 1 and 12 were the most common events in our cohort (Supplementary Figure 3, **Supplementary Datafile 1**)  Click here for additional data file
Genes (10): KIT, NTRK1, POLE, NTRK2, ALK, MET, IDH1, ROS1, IDH2, NTRK3
